Source: Rummagene, which extracts columns of genes from supplementary tables. Genes are given as human symbols even where the study used another organism, and not in the table's order.

Genes (9): PRPF40A LCOR NCOR1 CCNT2 FNDC3A BRWD1 BTBD3 KMT2A LMBR1
Column: bau103.nxml--Target
Caption: FNDC3A, LCOR etc. that were under the regulation of multiple miRNAs as briefed in **Table 1**  Host genes targeted by multiple viral miRNAsCCNT2BRWD1BTBD3FNDC3ALCORLMBR1MEQMLLNCOR1PRPF40A

Paper: PMC4224276
